Source: Rummagene, which extracts columns of genes from supplementary tables. Genes are given as human symbols even where the study used another organism, and not in the table's order.

Genes (361): AAK1, ABTB3, ADAM10, ADAM17, AIMP2, ALDH3A2, AMMECR1, ANKRD12, ANKRD27, ANKRD45, ANXA4, AP1B1, AP1G1, APBB2, ARHGAP42, ASH1L, ASS1, ASTN2, ATG2B, ATP2B4, ATP5F1B, ATP6V0E1, BAIAP2L1, BCAP29, BCL2, BICDL1, BRAT1, BRD7, C10orf90, C12orf56, C1orf141, CA14, CA5B, CAPZA1, CARMIL1, CATSPERB, CCAR1, CCDC25, CCNB1IP1, CCT6A, CEP295, CEP85, CFAP300, CFAP58, CFAP70, CFDP1, CHD8, CHRDL2, CHRFAM7A, CHRNA7, CINP, CKAP5, CNOT1, CNTNAP2, COBLL1, COL4A2, COX7C, CPA4, CRKL, CSKMT, CSMD3, CTNNA1, CTNNA3, CWF19L1, CYRIB, DCBLD2, DCP1A, DDX39B, DDX55, DEGS1, DENND4A, DENND4C, DGLUCY, DKC1, DLGAP1, DMD, DNAH12, EDA, EDEM2, EEF1B2, EEF2, EFHD1, EIF1AX, EIF2AK4, EIF3A, EIF4A1, EIF4A2, EIF4G1, EIF4G2, EIF5, ELMO1, EP400, EPB41L1, EPRS1, ETFDH, FAM178B, FAM81A, FANCC, FASTKD4, FGF1, FGF12, FHIT, FILIP1, FOCAD, FOXK1, FOXK2, GCM1, GJA1, GNL3, GTF2A1, GTF3C6, HECW2, HMGN1, HSPA8, HSPA9, HTR2C, IARS1, IARS2, IGFBP7, IL13RA1, IL1RAPL1, IL2RA, IMMP2L, IPMK, IPO7, ITGB8, KANSL2, KAT6A, KCNC4, KCNE1, KDM2A, KHDC4, KIAA2012, KIF9, LAMB1, LARGE1, LEPR, LGR6, LHFPL6, LOC102723475, LRCH2, LRTOMT, MAGED2, MAGED4, MAGED4B, MALRD1, MAN1B1, MAP3K1, MAP3K13, MBD2, MCF2, MED17, MED24, MIB1, MICU2, MMP26, MORC1, MRPL3, MTOR, MVB12B, MXD1, MYO15A, MYO6, MYRIP, N4BP2, N4BP2L1, NAALADL2, NALF1, NAP1L4, NCALD, NCAPD2, NDC1, NEDD4, NETO2, NFATC3, NFE2L2, NME5, NOL11, NOP53, NOP56, NOP58, NPM2, NQO1, NUCKS1, NUCLEOLIN, NUP210L, ODC1, OOEP, OPCML, OSCP1, P4HA3, PABPC4, PACRG, PACS1, PAFAH1B1, PARP16, PCNA, PDZD2, PGS1, PHB2, PHLPP2, PLCB1, PLCD4, PMP22, PNKD, POLR2B, POR, PPAN, PPP1R13B, PPP1R14C, PPP1R9A, PPP2R5A, PRKAA1, PRKCSH, PRPF38A, PRPF39, PRRC2A, PTCD3, PTPN4, PTPRM, PUM1, RAB30, RAB3GAP1, RAB3GAP2, RABGGTB, RACK1, RALGAPA1, RAMP1, RANBP1, RANBP17, RASSF3, RBMX, RC3H2, RCC1, RERE, RFFL, RHEX, RIMS2, RMI2, RNF138, RNF149, RNGTT, RPL10, RPL12, RPL13, RPL13A, RPL17, RPL18A, RPL21, RPL23, RPL23A, RPL27A, RPL3, RPL30, RPL32, RPL37, RPL39, RPL4, RPL5, RPL7A, RPLP2, RPS11, RPS12, RPS13, RPS2, RPS20, RPS3, RPS3A, RPS8, RPSA, RTF2, SEC61A2, SERINC5, SESTD1, SF3B2, SF3B3, SGK1, SIGLEC11, SIPA1L1, SKAP1, SLC17A8, SLC25A3, SLC29A3, SLC2A13, SLC30A4, SLC37A3, SLC43A2, SLC47A1, SLC4A10, SMC3, SMCHD1, SMG1, SNRPN, SNX2, SNX5, SOD1, SPAG9, SPATA16, SPEN, SPIRE1, SPMIP2, SRCAP, SSRP1, ST8SIA2, STAB2, STAG2, SUPT5H, SVOPL, TAF1D, TBC1D19, TCP1, TESK2, TEX11, TEX14, TIMM23, TIMM23B, TMC1, TMEM107, TMEM132C, TMEM167A, TMEM217, TMEM232, TMEM242, TMX1, TNPO2, TOMM20, TPT1, TRERF1, TRO, TRPM2, TSR1, TTC28, UBAP2, UBAP2L, UBE2D3, UBE2G1, UBR5, UBTD2, UCHL5, ULK4, URB1, USH2A, USP34, UTY, VPS13B, VPS13D, VPS29, WDR17, WDR43, WDR7, WEE1, WIPF3, XPNPEP3, YWHAH, ZBED3, ZBTB44, ZHX1, ZMYM4, ZNF157, ZNF275, ZNF616
Column: 12864_2021_7757_MOESM1_ESM.xlsx-sno_table-Host_ID
Caption: snoRNA families with human members as defined by Rfam [33]. As indicated in Fig. **1**  Additional file 1: Table S1. Rfam classified snoRNAs and their characteristics. ‘Expressed’ refers to at least 1 TPM of abundance in one of the 21 samples (7 tissues). Average_TPM, Min_TPM and Max_TPM is the average, max and min values, respectively, of the 21 samples. Tissue_most_expressed_in is the tissue where the average abundance of a tissue is the highest. Conservation_score refers to the average of the “phastCons 100 Vertebrates” score for the entire snoRNA divided by the length of the sequence. Alignement_score is the average pairwise sequence identity score for a snoRNA against all the other members of a family. The coefficient of variation (CV = σ / μ * 100, σ being the standard deviation and μ the mean) was calculated from the mean value of each tissue. Genomic_context displays the location of the snoRNA, which could be either coding (in a protein coding gene), noncoding (in a noncoding gene) or intergenic. SNP/nt_1000 is the number of SNP * 1000 divided by the length of the snoRNA

Genes (363): AAK1, ABTB3, ADAM10, ADAM17, AIMP2, ALDH3A2, AMMECR1, ANKRD12, ANKRD27, ANKRD45, ANXA4, AP1B1, AP1G1, APBB2, ARHGAP42, ASB3, ASH1L, ASS1, ASTN2, ATG2B, ATP2B4, ATP5F1B, ATP6V0E1, BAIAP2L1, BCAP29, BCL2, BICDL1, BRAT1, BRD7, C10orf90, C12orf56, C1orf141, CA14, CA5B, CAPZA1, CARMIL1, CATSPERB, CCAR1, CCDC25, CCNB1IP1, CCT6A, CEP295, CEP85, CFAP300, CFAP58, CFAP70, CFDP1, CHD8, CHRDL2, CHRFAM7A, CHRNA7, CINP, CKAP5, CNOT1, CNTNAP2, COBLL1, COL4A2, COX7C, CPA4, CRKL, CSKMT, CSMD3, CTNNA1, CTNNA3, CWF19L1, CYRIB, DCBLD2, DCP1A, DDX39B, DDX55, DEGS1, DENND4A, DENND4C, DGLUCY, DKC1, DLGAP1, DMD, DNAH12, EDA, EDEM2, EEF1B2, EEF2, EFHD1, EIF1AX, EIF2AK4, EIF3A, EIF4A1, EIF4A2, EIF4G1, EIF4G2, EIF5, ELMO1, EP400, EPB41L1, EPRS1, ETFDH, FAM178B, FAM81A, FANCC, FASTKD4, FGF1, FGF12, FHIT, FILIP1, FOCAD, FOXK1, FOXK2, GCM1, GJA1, GNL3, GTF2A1, GTF3C6, HECW2, HMGN1, HSPA8, HSPA9, HTR2C, IARS1, IARS2, IGFBP7, IL13RA1, IL1RAPL1, IL2RA, IMMP2L, IPMK, IPO7, ITGB8, KANSL2, KAT6A, KCNC4, KCNE1, KDM2A, KHDC4, KIAA2012, KIF9, KLHL23, LAMB1, LARGE1, LEPR, LGR6, LHFPL6, LOC102723475, LRCH2, MAGED2, MAGED4, MAGED4B, MALRD1, MAN1B1, MAP3K1, MAP3K13, MBD2, MCF2, MED17, MED24, MIB1, MICU2, MMP26, MORC1, MRPL3, MTOR, MVB12B, MXD1, MYO15A, MYO6, MYRIP, N4BP2, N4BP2L1, NAALADL2, NALF1, NAP1L4, NCALD, NCAPD2, NDC1, NEDD4, NETO2, NFATC3, NFE2L2, NME5, NOL11, NOP53, NOP56, NOP58, NPM2, NQO1, NUCKS1, NUCLEOLIN, NUP210L, ODC1, OOEP, OPCML, OSCP1, P4HA3, PABPC4, PACRG, PACS1, PAFAH1B1, PARP16, PCNA, PDZD2, PGS1, PHB2, PHLPP2, PLCB1, PLCD4, PMP22, PNKD, POLR2B, POR, PPAN, PPP1R13B, PPP1R14C, PPP1R9A, PPP2R5A, PRKAA1, PRKCSH, PRPF38A, PRPF39, PRRC2A, PRRC2B, PTCD3, PTPN4, PTPRM, PUM1, RAB30, RAB3GAP1, RAB3GAP2, RABGGTB, RACK1, RALGAPA1, RAMP1, RANBP1, RANBP17, RASSF3, RBMX, RC3H2, RCC1, RERE, RFFL, RHEX, RIMS2, RMI2, RNF138, RNF149, RNGTT, RPL10, RPL12, RPL13, RPL13A, RPL17, RPL18A, RPL21, RPL23, RPL23A, RPL27A, RPL3, RPL30, RPL32, RPL37, RPL39, RPL4, RPL5, RPL7A, RPLP2, RPS11, RPS12, RPS13, RPS2, RPS20, RPS3, RPS3A, RPS8, RPSA, RTF2, SEC61A2, SERINC5, SESTD1, SF3B2, SF3B3, SGK1, SIGLEC11, SIPA1L1, SKAP1, SLC17A8, SLC25A3, SLC29A3, SLC2A13, SLC30A4, SLC37A3, SLC43A2, SLC47A1, SLC4A10, SMC3, SMCHD1, SMG1, SNRPN, SNX2, SNX5, SOD1, SPAG9, SPATA16, SPEN, SPIRE1, SPMIP2, SRCAP, SSRP1, ST8SIA2, STAB2, STAG2, SUPT5H, SVOPL, TAF1D, TBC1D19, TCP1, TESK2, TEX11, TEX14, TIMM23, TIMM23B, TMC1, TMEM107, TMEM132C, TMEM167A, TMEM217, TMEM232, TMEM242, TMX1, TNPO2, TOMM20, TPT1, TRERF1, TRO, TRPM2, TSR1, TTC28, UBAP2, UBAP2L, UBE2D3, UBE2G1, UBR5, UBTD2, UCHL5, ULK4, URB1, USH2A, USP34, UTY, VPS13B, VPS13D, VPS29, WDR17, WDR43, WDR7, WEE1, WIPF3, XPNPEP3, YWHAH, ZBED3, ZBTB44, ZHX1, ZMYM4, ZNF157, ZNF275, ZNF616
Column: 12864_2021_7757_MOESM1_ESM.xlsx-sno_table-Host_name

Paper: PMC8178906
